Gene lists read by software from the paper's tables and supplementary files (Rummagene). Names were converted to human gene symbols, whatever the organism studied; row order is not kept.

Genes (65): PHF6 ABCC5 ZC3H12C SPRY1 HSDL1 SLC25A16 EDEM2 ZDHHC18 SP2 DST ZBTB35 EIF3E GALNT7 CSNK1A1 DOCK2 MKNK1 DEPDC1 REDIC1 CASK UFM1 SCAF8 POU2F1 EVL KREMEN1 ZFP69 VKORC1L1 CLASP1 FAM227A CREB1 TNRC6B SSBP2 MAPRE3 NUP88 NR6A1 USP38 NCAM2 MBD5 PNPLA8 SGMS1 IMMP2L ANKS1A HAUS4 GSE1 MTHFR FAM13A POLH CCND3 TTLL5 MTPN ACTR2 PTCH1 CELF1 EZR PKIB ERGIC2 EPB41 CUTC KIF11 HDAC8 WDR12 TMEM68 SLAIN2 RABGAP1L METTL6 PEX6
Column: 13059_2024_3277_MOESM6_ESM.tsv--gene

Paper: PMC11127367
